Paper: PMC11759952 (part 1 of 4)
Source: Rummagene, which extracts columns of genes from supplementary tables. Genes are given as human symbols even where the study used another organism, and not in the table's order.

Column: 42003_2025_7536_MOESM4_ESM.xlsx-Supplementary_Data_5-Unnamed_2
Genes (1287): SLC25A14, MOCOS, EPHA2, CHD3, ACVR1C, CDO1, ATP5MK, SERHL2, TMTC1, RBIS, PTS, ITIH4, ENPP5, EAPP, CLEC3B, PEAK1, ZNF527, PADI4, SEMA3F, SBNO2, HYAL4, ASAP2, OGFRL1, RPS27A, ARK2C, LMCD1, B3GALNT1, DGKH, TMEM204, NDUFB3, TLL2, CEBPZ, TMCC3, NHSL2, PAQR5, G2E3, PLSCR3, SRARP, DPH5, ZDHHC9, C4orf33, SYTL4, TEFM, PEX3, SOX8, SDC3, FMO5, PTPRB, CBFA2T3, MFAP3L, MICALL2, USHBP1, PLA2G10, N4BP3, SSH1, NBEAL2, SEMA6C, AMOTL1, TTR, ITPRIPL1, ATL1, CNN1, TOPAZ1, ALDOB, PGM2, MFRP, PTPRU, COL1A1, IMPDH1, GPRC5B, PHACTR2, CCDC3, SLC35F6, LDLRAD4, PI15, COL5A3, NCALD, MCF2L, CDCP2, LRRC17, HSD17B7, ADAMTS3, B9D1, RRAGB, RPS15A, LRP3, AGBL5, B4GALT5, COPS2, KLRD1, KANK3, DAB2IP, CAVIN3, ILDR2, SOD3, MYNN, DIPK2B, SPHK1, MGAM, TNRC18, TDRKH, SEMA7A, PRX, SMIM1, UBXN11, C17orf78, TSTD1, ARHGAP33, BGN, CSPG4, FAM171A2, AKAP5, CBR4, PMEPA1, SEMA3G, PFKP, FCF1, TRPM3, PBK, CYP11A1, KLHL34, TMEM60, EIF3E, KICS2, PFKFB3, SLC22A3, UBE2S, FAM110D, ANKAR, CD248, TET3, FNDC5, NXN, MCMDC2, UCK1, HCN2, HSPB6, SLC4A10, PURB, MACC1, UBE2C, SLC36A1, TBXA2R, EHD2, PRDM11, VXN, NWD1, ATP5MC2, NRP2, TMEM132A, EYA4, CCDC181, RNF170, GALK1, ANO1, ARFRP1, DBT, TCIRG1, PXDN, SDR16C5, STIM1, VIL1, RASGRF2, COQ6, LNX1, MRPS33, ENTPD2, GNAT1, FAM193A, SLC16A6, TRIO, MT-CO2, PDE2A, RPL38, DUSP15, VCAN, RARA, EIF4E, INTS15, AFDN, BSN, LHX6, SMAD5, RPS27L, B3GALT6, SPSB4, CDC42EP4, HEPH, NUP62CL, PEAR1, KBTBD11, TMEM126A, RFLNB, IQGAP3, VIPR1, EML3, GABRR2, TMEM151B, ATP5PF, FGD5, KRT79, TSPAN18, ATP1A4, TSPAN14, SMC1B, NSRP1, RPL39, CASKIN2, TACR1, CANT1, KLHL29, ANK1, ADCY4, LFNG, HOMER2, COL28A1, ZNF570, PLA2G4A, CHPF, LRRC10B, RBM3, SCRG1, KLHDC3, CD80, PRKACB, TRIM14, GADD45B, UBALD2, ZNF649, KLK7, NOL8, PALM, NPAS2, ZFP2, CCM2, TAL1, ADIPOQ, HTR1F, GPR180, PCSK4, WFS1, SYT7, SHD, PRTFDC1, SNX30, TRAT1, EIF4E1B, KIAA1549L, IL34, ACP5, LYL1, CENPQ, HES6, TRPM6, PLXNA2, ADGRB1, NDUFAF2, RAB3B, AQP4, CHODL, NT5C3A, PLEKHG3, CCN4, NSD2, GP9, ADAMTS15, PTPN22, SLC22A15, ETFRF1, RRAS, ABLIM3, THSD4, KLB, LPAR5, HERC5, SNPH, GDF11, GPRC6A, PUM3, LRRC55, ABCC8, NINL, PTK6, IL33R, TUBA4A, FOSL2, APLNR, LRP5, SHKBP1, PHACTR3, IKZF2, FBXL18, ST3GAL2, SH2D3C, C1orf105, PPAT, KCNIP2, CIB2, SH3RF2, PLOD3, LAMC2, ASZ1, MEGF8, NCAPH, KCNQ4, HPCAL1, OPRD1, GABRA4, FAM89A, KRT15, KCP, TMEM184B, TRMT10A, CD93, SEC16A, AKT1, MT-ND5, NR1H4, BMP1, C18orf21, MSS51, TECPR1, MAP2K3, OVOL1, COL6A5, RNPEPL1, CACNA1H, SELENOW, SACK1H, LRRC39, HFM1, ARMCX4, TRIM25, AVPR1A, KCNT2, FOXP4, MT-ND4L, TP63, REEP2, PUS3, PDGFRB, GAN, CASZ1, NHERF2, SYCE1, SHROOM4, PLD2, MT-CO3, RIPK3, ZNF704, PLXNA1, PEBP4, WFDC1, KNG1, PRRG3, CEBPD, CEP170B, ARHGAP39, NELFA, NDUFA5, EGFL7, PAPPA, CPA1, CCDC146, LSM8, MAMLD1, BAG4, JMY, HIPK2, TECRL, MAP3K11, RABEP2, DTX1, MCAM, IL13RA2, NUDT2, ZBTB39, NDNF, TNS2, TMEM81, SNX8, ACVR2B, FFAR2, KRT28, ADPRH, MRPL33, CARD10, PSMC6, AXIN2, SYSRN, DENND3, MED31, ULK1, NTNG2, RAB34, USP43, TXNRD3, CCDC136, DOC2B, SGK2, GRIP2, THSD1, SS18L2, PEX5L, C1QTNF1, AR, INSL6, SLC2A12, TMEM220, DIPK2A, TATDN1, PALD1, HAT1, RELB, COL18A1, TF, HIGD1A, IGSF9B, MT-ATP6, EP400, NSUN6, THPO, SNCB, RD3L, SH3BP4, SLC23A1, STAT4, PLVAP, LRRC4C, SYBU, PSMA2, VWA1, ME1, IQCB1, TMEM44, CYP26B1, TRIB1, VIT, ABCD1, PDGFC, IMMP1L, PTGDR2, CHST15, MAP2K6, STRADB, ITGA1, ZFAND4, VWF, NMNAT2, STXBP5L, ITPRIPL2, NDST1, SNAPC3, STARD8, RGS8, NECAB1, DNAJC22, PCDHGA4, VASH1, SLITRK6, ADAMTS12, ARMCX1, FRAT1, PPP1R1A, MGST1, MT-ND6, DUSP23, S1PR1, ATP5PO, ZNF503, CITED4, THOC7, GRAMD1C, GALNS, KLRK1, LIPE, TBX3, EBF4, SIRT7, CST6, ZMAT1, ALAS2, CLNS1A, KCTD4, HS3ST5, CRLF1, SLC24A1, CYP21A2, ANKRD11, HSPA12B, PPARGC1B, BEND6, FGFR3, ASB14, SH3RF1, XKRX, GALNT18, LRP11, MGAT3, EGFLAM, ADAMTS8, GPR4, PIH1D2, FAM133A, PSMA1, MT-CYB, BTNL9, XYLB, COL4A5, BST1, KANK4, CREB3L1, PLEKHG5, GLIPR1, MIEF2, GPR15, CDR2L, NEURL1B, MTCL2, HOXB3, RBP1, MMP23B, POSTN, CENPK, CNGA4, ITIH3, ANKRD22, MFAP2, SOX13, ADAM12, HAUS7, WSCD2, HMCN1, SLC9A9, TIAM1, UNC5C, EXOSC1, OIP5, ALDH1A1, KMT5C, PLAAT1, GALNT15, TGM5, GCA, COL27A1, PITPNM1, ADAMTS16, ADAMTSL2, PLPPR1, ZKSCAN2, ENG, NIBAN2, POR, VANGL1, CPEB3, NFE2, FUNDC1, ESRRB, ELMOD1, ABCA8, HDAC5, RPRM, BCAM, PER1, IQCH, SNED1, RAD51B, HAPLN4, HSF4, ATP5IF1, FLRT3, RAP1GAP, TMEM47, WDHD1, MASP1, GALR3, SH3PXD2A, UNC13D, DLL1, MMP13, GRIA1, LTBP3, ACER2, ZBTB16, DRC1, PPM1H, COX7A2L, PCYOX1L, MPZ, ATP2A3, KIF26A, ELFN2, PRR5, VGLL1, EFNB1, PCDH1, MCM3AP, PLEC, GATA3, VTCN1, GPX8, DGKD, MRTFA, MARCKSL1, MYCN, PSAT1, CD96, ALPL, GPER1, RPH3AL, RCC2, EDIL3, COL4A2, MT-ND2, CCDC88C, AP3M2, PAK5, FAM229B, TMEM116, ADAMTS9, ADAM15, ANKRD13B, MDGA1, NUP37, LDLR, ERI2, L2HGDH, COL6A3, IGFALS, C1QB, PEG3, PSMA3, EPHB4, WNT6, KCNMB4, ZC3H8, EXOSC8, PON3, MPRIP, ZNF783, UPB1, MT-CO1, PREX2, MPP7, GALNT13, METTL18, RAD51AP1, ELL3, CDH3, PARD6G, KLHL10, RAB9B, DYNC1H1, HID1, ZNF366, MADD, TESMIN, MXD4, ZNF791, DSG4, RASGRP1, PUSL1, CMKLR1, SCFD1, NPR1, PLCZ1, PECAM1, SHLD2, ZNF165, SPIC, ADRA2C, KCNRG, DOT1L, MATCAP2, ABHD15, FCER1A, TAF9, PDE6B, MT-ND4, LAD1, NR0B2, CFAP95, GHRH, HAUS2, GPRASP2, DCLRE1B, PLEKHM1, MREG, RIOX2, IL36R, CDHR1, PBLD, ELOVL6, ERRFI1, ARL13A, ZFPM1, ZFTA, LEPR, RAPGEF3, GTSF1, CLHC1, ZC3H12A, KRT80, CA2, WSCD1, NWD2, CPM, CFAP90, CDC42EP1, MTERF3, FAM221A, SEMA5A, NRP1, DNASE1L3, ESAM, INTU, ADAMTS2, RPL34, MMP8, PTPRN2, CDKN1C, CDC42EP5, FGFRL1, KIRREL1, NOVA2, IVNS1ABP, DYNLRB2, TMEM267, PREX1, CSRP1, CDCA3, LYN, UNC5B, DTX4, ARHGAP18, LECT2, FLT1, ADAMTS7, CRACD, NDST3, ITGA5, TENM1, MRPL50, TNNT1, SCOC, MAP3K15, MRC2, MRPL51, PDE10A, MRPL42, LENG9, MRRF, SOX18, NAPSA, ZNF8, KGD4, EAF2, ZNF555, MAL, PSMD10, RASSF6, GLDC, ITIH5, CASTOR1, PRKAB2, MFGE8, TCF15, POLG, YPEL3, SLC4A2, FABP9, ADAMTS20, HAO2, OLFML2B, EXOSC6, TTC39A, DCHS1, F13A1, COX16, AJAP1, RIDA, LINGO4, GPC6, GPR160, TTYH3, ANGPT1, ZNF697, SLC6A7, AGAP2, PTPRO, SETD9, POLR2K, MYADM, PXYLP1, ABLIM2, EBPL, NEU3, CHMP4C, CACNA1G, FAIM2, TSR3, SEC14L1, NOTCH1, CDH24, TRAF5, SUSD5, DUSP29, MAP4K4, RASAL1, DNAI7, SLC39A12, FMO3, PNKP, HHAT, NME9, KCTD17, HMCN2, RASL10A, FOXS1, B3GNT3, DAB1, TRIM13, RMP64, POT1, IZUMO2, EPHA5, CSDC2, FSTL5, CEP57L1, SIPA1, LMOD1, TAFA5, LVRN, CYB5A, EMILIN2, GNAI2, RBPJ, FBXL13, ADGRF4, COXFA4L2, MZF1, NUBPL, ZMYM1, HEYL, SEPTIN7, CHI3L2, KDM6B, LRRC8A, TLR2, KRT40, SBF1, DUS4L, DHX58, CMIP, BOK, CCND3, HDAC9, BHLHE41, CYB561, ZBTB20, DOCK1, IL4R, PRSS23, CFAP44, ATP11A, NME5, RGS22, HSD17B6, LRRC27, TBC1D16, MAP3K6, SIPA1L2, TMTC2, SESN3, LGI1, TGFB1I1, TBC1D8, GPR153, FERMT1, NFATC4, LRRD1, SLC38A11, CDH19, ARAP3, GHRHR, ARHGAP23, KCNK12, BDH2, JPH4, FAM167B, PPIG, NSUN3, ARFGEF3, EVA1B, A4GALT, GRM2, TMEM88, STXBP6, CRTAM, PCDH12, RNF135, CXCL11, MAPK11, CRYZ, CELSR2, HPSE2, ZNF653, ACTN4, RPL35A, ESF1, FURIN, GPA33, FAM89B, JAG2, ATP8A2, YBX3, LY96, TMEM69, COLEC11, MT-ND3, SLC26A3, PKD1, ZNF277, PON1, RANGAP1, RET, GRK7, SYCP3, SCARF2, SPNS2, HMGXB3, ZFP92, METTL23, SAPCD2, ACVRL1, CRADD, STK31, MFSD12, MLYCD, ADGRG1, BTBD6, PPP1R3G, PKNOX1, COL26A1, KHNYN, SERPINI1, PKHD1, DTD2, ZNF596, ITGB4, TERB2, TMEM238, HRH2, AS3MT, ZRANB2, ATXN1, FRMPD4, GSE1, CCM2L, CD163, DES, PIEZO1, ZBTB46, RGS9, SNAPC4, SERPINA7, FKBP7, MLXIP, PHETA1, CWF19L2, SIRAL2, EPN1, PROCA1, TP53I11, FLACC1, OPCML, CCDC125, TRMU, IL10RA, BBS12, UQCRFS1, RNF222, LAMC3, ALB, RAD51C, B3GLCT, ZFHX3, LIF, WDR46, NTMT2, SCD, MYO1D, EDF1, PPIC, ZYX, PLEKHG2, RANBP3L, COX7B, VPS26A, G6PD, FOXF1, FHIP1B, RAB3D, EPHB2, COL6A1, NFE2L3, DMP1, ACSM3, SLC26A2, FMO2, SHROOM2, CDK15, LOXL2, DMGDH, SC5D, GPR161, LRRC32, SPOCK1, GPR174, HEPACAM, SLC7A8, CYP17A1, UMAD1, HSPG2, RHOB, COXFA4L3, NMD3, MAFK, SEPTIN9, NLRP4, IFI6, CLGN, CMPK2, NXPH2, SLC35E3, ITPR3, CLIP4, CHST1, TNFRSF21, CCT6B, PADI2, VGLL2, SORBS3, MIX23, SLC6A6, MGAT4D, SUPV3L1, NOTCH3, FGF16, ADCY8, SLC22A23, ZSWIM5, PPP1R16B, ALDH3A1, CHRNA4, MT3, ELN, CAMK1G, PTPRE, ARMC5, TAMALIN, NAMPT, GTPBP10, SYNC, ZCWPW2, CHM, FMC1, GATA2, MPZL3, OLFM1, TMEM139, GTF3C1, COL14A1, ELK4, GLRA1, CYP1B1, TRIP4, APOOL, CRYM, FGD1, EPHA3, C2CD2, INA, NAP1L2, MMAB, SLC52A3, PPP1R12C, GUCY1A2, CDC20, ANKS4B, SLC12A1, DENND2B, INPP5E, SDCCAG8, AEBP1, CFAP210, SLC5A6, CGRRF1, SCLT1, STMN2, ANKRD34A, PLD1, MIB2, ROBO4, RTN4RL2, LOXL1, NUAK1, ENC1, PCGF5, SPCS2, ADGRF5, MTHFD2L, IL33, B9D2, DMRTA1, FRMD8, DENND5A, MAPK7, KRR1, SLC6A17, IDI1, ANGPT2, AGRN, MRPS21, GRIK1, GPIHBP1, BEX4, BRD10, NCK2, MAML3, ABCG1, GNA14, TTC33, GREM1, ATOH8, MCOLN2, MN1, DPYS, DAAM2, TPRKB, ABHD4, SFMBT2, RGS9BP, IYD, MSC, GNAS, MT4, NRARP, CYTH1, PPM1G, TPPP, SDK1, EMC2, DNAH17, TAGLN, FAM169A, VSIR, DUSP8, DGKQ, KIFC3, TMEM198, TFPI, C11orf42, ZSCAN16, MEIS1, DYRK1B, EMILIN1, SPTLC3, HAO1, CHIT1, ADO, AADAC, BLZF1, HES4, CCDC66, COL23A1, MEIS3, LSM11, EPN2, CCDC102A, PSMD14, GCSAML, CCL20, PFKL, COX7C, FAM43B, ANAPC13, ARHGAP27, HUNK, VPS29, PRRG2, MRPL48, RTN4R, TBC1D10A, LRP2BP, GGA1, GRAMD1A, CATSPERT, ADIG, CX3CR1, ADORA2B, REC8, ITGA11, NFU1, TRIOBP, GPR20, ZCCHC4, PLXND1, PRMT2IP, TRIB3, LTF, FAM43A, EPSTI1, ZNF565, LMAN1L, ISM1, PALM3, TIE1, TMEM145, RHOD, UNC93B1, SLC37A1, GRK5, ABCA4, SOCS3, ETV4, CPNE8, MAB21L1, KCTD15, RABL3, RADIL, CD274, CRELD2, SCN7A, NXT2, TOP3A, AK6, STT3A, PIM3, SOX17, SEMA5B, FSTL3, CFAP69, EXOC3L1, SPOCK2, SNX10, DGKG, ECD, ENPP3, ARHGEF15, PDCD10, FIBCD1, SHANK3, C6orf132, ECHDC1, AVPR2, OAS2, MS4A10, TM4SF20, NIPAL4, FGFR4, RASGEF1C, TNFRSF1B, RGS12, CYB5R3, RMDN2, PHF7, SEMA6B, SLC10A1, DCLK3, MTA1, ATAD5, KLHDC9, OGN, GRM4, MAST2, RPL36A-HNRNPH2, E2F1, ACTR6, MYO9B, GATD1, PML, OR6N2, TMC6, DNAH9, GPATCH11, CARD11

Column: 42003_2025_7536_MOESM4_ESM.xlsx-Supplementary_Data_6-Unnamed_2
Genes (2193): FRMPD1, IGSF11, RTKN, DAB1, PPP1R14A, APBA1, OLFM2, BTN1A1, SLC39A2, TUFT1, SDSL, FOXN3, PCP2, BIN1, OTP, ZBTB46, TSHR, CHST7, KIF23, KCNJ16, SPTBN5, SEMA4A, FREM1, CRHR2, GPR52, DRD2, CDC42EP5, ERMN, AHCTF1, SLC29A4, IL31RA, PLA2G10, OPALIN, NEUROG2, TOP3A, SF3B1, TOX3, C1QA, TRIOBP, PCYOX1L, SIX6, GREM1, TMEM100, TSKS, MTF2, PLA2G3, SLC6A5, SLC38A8, ZIC5, GLP2R, GPR35, STK31, SMS, CHN2, CCNG2, PPIG, FOCAD, CDH23, TAFA1, ACVR1C, BPIFA1, DFFA, LIN7A, LRRC75B, C4BPB, GPIHBP1, DOCK2, PCDH10, LONRF1, ERRFI1, RHOB, PRKCG, KIF11, HAP1, GABPB2, GRIN2A, ZNF630, TTYH2, CREB5, LFNG, RORA, PRKG2, MID1, LMOD2, C2CD5, NTN5, ARHGDIA, TCF4, KRT80, CHST3, GPR4, NEXN, ACVR1, LY6H, P2RY13, UTP18, ARHGAP4, RGS7BP, SLC30A4, EPHB1, RFLNB, LUC7L3, CFAP77, DOCK4, CPM, NKD1, TP53INP2, DGKB, SLC4A4, SNX7, CMTM7, SCIMP, BNIP5, SSTR1, VOPP1, TACR1, RPS15A, CORIN, XYLT1, TTLL1, DSCC1, TACR3, TTC39B, DSEL, PLXND1, VAV1, CA12, CELF1, CNPY1, PIEZO2, XKR7, PENK, NTF3, SLC22A8, PTK7, VSTM5, RADX, MAB21L3, NHLH2, NKX2-2, ASIC4, GDF3, NEGR1, KCTD17, RAB3C, LRTM2, TMC6, CTDSPL2, SOSTDC1, ENDOD1, POLH, GATD1, ADORA2B, FAM133B, MYO3B, SACK1F, DRD5, AGTR2, IL34, KCNG4, HSPG2, MPP4, FBXO40, AVPI1, TTK, CMTM8, C10orf90, ADGRG1, RASA2, KRT1, SLC10A4, TPPP, CFAP221, CCDC3, GPR50, ZDHHC22, ISL1, CLCA2, MN1, IL10, NCALD, TANC2, HIPK3, SMIM5, LAT2, SIX3, SAMD14, INSM2, CEP76, SRPX, AIRE, KLHDC7A, MGP, RAB27A, ALDH8A1, SH2D5, ANKS4B, C3orf62, ATP2B3, PRDM6, VSIG8, TMEM179, PIP4K2A, BDH1, FBXO45, MYO1D, CALCR, GDF2, FRMPD4, OSBPL5, WNT16, TRPC6, FHIP1A, ACP4, TJP3, PCBD1, DRC12, TC2N, ZBTB35, CDH8, GABPB1, ARRDC2, ADAMTS2, EGF, MB21D2, HOXD1, GPX8, MADD, FRMD6, GALNT12, ISLR, HCRT, CCDC148, FAM163B, RCOR2, ADCY1, PTGER3, ZNF385D, HCK, PPP4R3A, HHIP, CPA6, CCNT2, RAB27B, ACHE, TP53I3, UBALD2, BARHL2, TMEM200C, ATRX, SUSD5, SAMD11, SYNPO2L, PDLIM4, C1QC, ELOVL1, ENTPD8, CRTC1, SULT1B1, SACK1G, KCNJ3, ZDHHC20, DNPH1, CTXN2, P2RY6, SCRG1, GABRB2, PAK5, PTPN4, SOX17, MRO, P3H3, AAK1, ABCD1, PRR35, TRABD2B, SNAP25, ADRA1B, SLC27A3, DISP3, ZBTB7C, MYH3, DAAM2, TMEM278, C1QL2, DEFB123, FBN3, ARID3B, CA7, GRIN2C, CHAC2, KCNMB4, RIPK4, COL16A1, RBP4, UCMA, MORC1, CYP4B1, KCNB2, SHROOM2, SNX20, PRSS35, ERF, ENPP1, ZNF488, KCNQ5, FAM135A, FAM89B, HMX3, MYADML2, FCHO1, MAP4K4, TRPM7, CERKL, LRRC75A, LMNTD1, GPR20, BSPRY, NKX6-2, NTSR2, ADGRG6, KBTBD12, KCNF1, GFY, SYNE2, PICK1, SORL1, PPP4R4, SCN1A, REXO5, NPR1, FOXF1, SEMA3B, EVA1A, SLC52A3, CDH9, CCDC8, LMX1B, C22orf23, CTHRC1, TNNT3, SOCS3, KCNRG, RXFP1, LRCH2, FAM81B, B3GNT3, LRRC1, PFKP, GALNT7, CPNE6, ITGB4, GPRC5B, TMTC4, PROS1, BPIFB4, PTGS1, SH3BP4, STK17B, CXCL11, RAPGEF3, GATA5, CLK1, LINGO3, AANAT, RARRES2, SYNGR3, XKR6, OXTR, PHTF2, LEMD1, CERS6, CCDC73, HDAC11, SLC17A4, ANXA9, EDIL3, C2CD4C, TMEM63A, ADGRL2, ESYT3, WAS, KISS1, LCOR, LAPTM5, C1QL3, SYNJ2, LRRC8B, EFNB3, GIMAP2, DCHS2, CYTIP, NR4A3, MEF2C, CCDC18, MCM4, SV2C, NFIA, CACNA1G, WDHD1, TRHDE, TMC7, ME1, PSMG4, PDGFD, BMF, PPP1R14C, TFAP2B, PPP2R2B, LRRC14B, TFPI2, EN2, NTNG2, BARHL1, GIMAP4, GJB6, SP4, FMNL1, HIPK1, GPR85, PHYHD1, SEL1L3, NTS, ATAD5, CCN5, SSTR3, HEPH, NPTX2, LRRCC1, STMN4, SALL3, DGKZ, TMEM176A, RAPGEF5, MID1IP1, ARHGAP25, HBEGF, ARPC1B, FGR, ZW10, NEK2, APOOL, SCEL, EBF1, AMIGO2, GAL3ST1, INAVA, GHR, RPRM, GGH, IL21R, KCNK12, FBXW7, SLC1A5, RAMP3, PIEZO1, NOP58, PGM5, SCN5A, AGO4, NCF4, TRPC3, NFE2L3, DUSP5, DCAF6, MMP24, TENM3, SLC14A1, CASTOR1, PAPPA, CHLSN, BDNF, SCN2B, MYO9B, NKX2-4, KCNA1, PAM, BFSP2, MFNG, RASD2, FAM89A, BGN, MT4, PTPN5, TLL2, SLC28A3, BRINP2, COL19A1, LDHA, PITX2, STXBP5L, CHRM3, SRARP, TRPV1, FNDC4, SOWAHA, HAPLN2, LIN7C, ARHGAP22, CDON, CABP7, POU3F1, RNF152, GRM6, ENPP3, C11orf91, OAF, TBC1D8B, PTPRN2, SERPINF1, RBM3, CAMK4, NAV1, RIPPLY2, VEGFA, HSD17B6, TMEM120B, ALDH1A2, SKAP1, MMP19, GBX1, EDAR, HKDC1, EPB41, SAXO5, LRP8, NR2C1, SFRP1, LRRC3B, IRAG1, VILL, SHISA8, MAFK, PGBD5, NPM2, TIPE3, F13B, GNG8, CNTLN, MEIS1, GRM1, DRD1, MET, NAGK, SNTB1, HRH3, TEX12, RPP25, RUNX1T1, OLFM3, EXTL1, ARAP3, ARHGEF38, CLDN2, ALOX5, TAC3, GNB3, HAPLN3, OGN, ZNF385B, RFX3, TGFB1, TMEM54, NDP, SOD3, DLK1, KLHL24, EML5, GLCE, KCNIP2, FXYD1, PTGDR2, ANKRD33B, PEG3, SLFNL1, UBE2E3, RAB30, SHISAL2B, E2F7, UTRN, SLC2A5, DTHD1, ITGB1BP2, CSF2RB, CIBAR2, MATK, STMN1, SPTLC3, RGS4, SLC25A40, ASTN2, SAMD3, HS6ST3, DCHS1, TST, WFDC1, BUB1, DENND5B, CDC42EP2, ARHGAP27, SLC25A13, CHD5, GALNTL6, MCU, MYT1, TTR, C8G, TMEM151A, WFIKKN2, SEMA3A, TMEM47, ALOX5AP, NOVA2, KCNQ1, ADGRA1, THSD7A, KIF4A, TOX2, SYNDIG1L, IMMP1L, GPR139, ACSM3, ARSB, CACNA1H, ARHGAP26, LRRC18, CDKN1C, LPXN, MAPKBP1, BNC2, VGF, CHRM5, ZNF711, SYNPR, SH3GL2, NOS1AP, PRSS55, EPHA5, SMIM1, OXR1, RHBDL2, TNFRSF1B, PLCXD3, LIX1, GP2, GPC5, DACH1, CHST8, CAMKK2, FIBIN, ABCA9, PLEKHF1, SYTL5, EPHA1, SGCD, IGSF9, TMEM144, CBFA2T3, PLCB1, PIK3AP1, TNFRSF21, PITX3, GAS2L3, ACBD7, HNRNPA3, SLC8A2, KCNJ13, BPIFB6, TSPAN10, TMEM171, JAML, GUF1, PPP1R3G, BFSP1, ITLN2, LATS1, GRM2, BTBD17, CPNE5, DACT3, TMEM125, ARID1B, FBLN2, PPP1R1C, BMAL2, DSCAM, SLC38A4, NDE1, SLC18A3, RIMS1, CLXN, SPON2, INPP4B, MATN2, TLX3, CLK4, IL4R, P2RY1, MYH13, RHOD, CYP2S1, MIDN, ZFHX3, ADAMTS15, ARID4A, SHCBP1, MATN3, LEPR, COL6A3, LRBA, DSP, LRCH1, GRIA4, FNDC5, LRRTM1, TCF15, ANKRD34B, STRIP2, PRKAB2, LBX1, NKX2-8, MAG, DIRAS2, SEPTIN3, PLLP, SPRY3, FSTL5, SLITRK6, SAMD5, MAL, EGFL7, NKAIN4, S100A5, DLK2, OSBPL6, CYP4F22, APOD, NEIL3, DNA2, SIRT2, CLGN, HOXD3, MILR1, SBSPON, CYB5R4, A2ML1, ARHGAP23, CCDC88C, OLIG1, PLAC1, SLC6A4, ESRP2, INTS2, MAST3, SLC6A11, SLC26A4, RFESD, PDE1C, MAP2K6, TRAK2, LAMC2, ABL1, PKN3, TRMT61A, MYBPH, EFHC2, RSPH1, EPHA3, GPR171, PRR16, ZFYVE28, LGALS3, ANKDD1A, GUCY2D, CD36, PLXNA4, MLLT10, RGS22, CES1, PWWP2B, MAP3K15, LCTL, GPC4, CCDC120, PLPPR1, CRISP1, CER1, ECT2, RPGRIP1, S100A3, ACKR2, EFCAB12, PLD5, RANBP3L, PMP22, BATF3, FSTL4, P2RY12, GNB4, FIBCD1, B3GAT2, MAPK8, GJA9, CLDN4, RIPOR3, DRD3, CECR2, CFTR, TAF5, RUSF1, SAPCD2, DNAI3, BCL6, HPN, RBFOX3, RILPL1, ZNF792, TH, ZBED5, BIN2, RINL, PLA2R1, RRAS, SPSB1, PRDM8, CSRP1, GPRC5C, LMO1, EIF4E1B, FKBP5, APLN, TAC1, CASQ2, GLTPD2, GRM4, HNF4A, FERMT3, EHBP1L1, ARL5B, SLTM, EDNRA, MICALL2, SHISA3, UNC93B1, SGK2, CMIP, ADGRD1, IER5L, PIRT, PSME4, SCML2, RGS19, CMTM2, SNAPC3, MREG, CNKSR2, SEMA5A, RBM47, PROB1, MSRB3, DMP1, LRRC38, JAK3, ZIC2, SRPK1, TGFB2, SLC48A1, ITPRID1, TMEM178B, COMP, ACSM4, PLD4, TRAT1, CADPS2, AMER2, CLEC7A, PPL, PTPRQ, CREB3L1, TTC23, TRIM36, CDK18, GAB1, SPSB4, COX20, CALB1, ADAMTS6, ZC3H12D, ALDH1A3, PKHD1, SNX29, COL27A1, TACSTD2, FGF12, KCNAB1, TMEM72, ADD3, KCNJ10, NTSR1, KCTD16, GALNT6, PDE5A, CERCAM, PLEKHD1, BRD10, SLC22A23, DENND1B, CLYBL, NLRP3, MBOAT7, ANKRD12, JMJD1C, ARHGAP6, NGEF, SLC35A1, BCAS1, SNX8, TRIM32, LRRC2, ELP4, PAPPA2, ESCO1, EGFLAM, TBXAS1, SLC16A12, CDC42EP3, CYP2F1, TMEM196, TP53I11, ZRANB1, PTGER2, GABRA6, HRAS, DRP2, FAM43B, GPSM3, PADI2, DPT, PIK3CG, GMFG, GFAP, DGKG, SHF, PYCARD, SPINK1, LIPG, ARID5A, LYVE1, PI15, SCX, EOMES, S100Z, TGM6, HHIPL2, PSCA, TPPP3, RXRG, IRF6, FBXO2, LIPE, CLMP, KANK1, ARHGDIG, MORN1, MEF2B, CRLF1, RDH5, TULP3, NOL4, ZDHHC19, FES, PTPRCAP, RASSF4, ABCC12, TRPM1, ONECUT1, ANKRD13C, POSTN, PTTG1IP, SP5, MAP3K6, NEB, SAMTOR, F2RL1, PDZK1, IL13RA2, SKOR2, PRR5, NRXN3, KCTD11, ASB18, NDRG1, CYP46A1, SYT4, DOCK5, IRX6, KDM5D, CBLN3, FRMD5, RAB7B, TNS2, TIGD3, GLRA1, NTHL1, PIP5K1C, PTPN6, UNC13D, LTBP2, MYB, CAMK2D, SAMD12, TAFA2, RAB26, CEP55, SYSRN, YOD1, NEBL, NEUROD2, PAX7, CDH15, MTCL1, ATP2B1, MAP3K11, LHX9, TCF7L2, NHLH1, DLG1, SLC5A11, GPR45, TWF2, CEP78, SH3RF2, HDC, SOWAHD, KLF15, ALDOC, A4GALT, QPRT, ADAMTS20, CRYM, SMAD5, PTPN14, MYOT, ZDHHC9, PTAFR, RSBN1, LRRC56, ASPHD2, TEK, CPLX1, ADCYAP1, LRFN2, MAN1C1, BEX5, CIMIP2C, BRIP1, EYA1, EMC2, TONSL, CCDC158, ST6GALNAC5, WNT9A, PCDHB1, RDH10, THSD7B, TMEM178A, C1QB, SDK1, VSIR, DDR2, ARMH4, CCDC184, COLEC12, IL1A, UHRF1, ADA, ARHGEF28, PPFIA4, LCP2, FGF18, CNN1, NR5A1, RNF103, RYR2, PRPH, CYTH3, SORCS1, TMEM45A, PLEKHA7, NKX2-1, SYTL1, HNRNPA1, PRRG3, TAFA4, SMPD3, SLIT1, TUBB4A, ISM1, SLC17A8, PLEK, PAX2, CRYBG3, MBNL3, NEUROD4, EPHA4, CCDC85A, MAPK6, GRM7, SRSF11, ASB2, SCNN1A, FGFR4, GARIN5A, CRCP, CCBE1, KCNE3, MYCL, SCGB1A1, NFASC, MCOLN2, KIF26A, VAT1, DISP2, TRIM25, LLGL2, CXADR, SLC2A9, CSF1R, SNX22, CDR2, KCTD8, ADGRD2, FOXQ1, AKR1D1, UNC5B, CHMP4C, SLC2A12, TSPAN16, PACSIN3, GEMIN6, RBP3, IRAK2, MAML3, RELB, SGCA, INPP4A, TFCP2L1, PDE1A, ELF1, BTBD19, GPR149, COCH, RAB20, PPP3CA, ATP10B, TFEB, ETNPPL, RASGRP1, LYPD6B, CSPG4, ANKUB1, PMEL, TMEM150C, LPL, GRID2IP, OTOP2, FABP7, CARD10, PLPP2, CP, NFIB, SKOR1, ADGRB2, CALY, AGPAT4, HAAO, PROSER1, ZDHHC17, EPB41L2, TSPAN1, PLD3, TIFAB, HTR3A, JCAD, TFAP2A, LPAR5, VEGFC, ROR2, KDM7A, CCDC170, NETO2, BPIFB3, SLC44A5, PTPRC, PRR33, SLC35D3, STK32B, KCNN2, RAB11FIP2, COXFA4L3, SHISAL1, CDH3, SYT2, TRIQK, TMEM229A, VWA5A, TIAM1, GPR101, CHI3L2, RMND5A, ZNF804A, ELFN2, PTPN2, SLC7A7, POLQ, KCNT1, GPR153, TOX, IP6K3, HAVCR2, TLE2, PIP5KL1, CYP1A2, DRC11L, RSBN1L, APBB1IP, EPSTI1, VTCN1, PARD6G, PIP5K1B, MAPK8IP1, ELF4, VASH2, ST8SIA6, ZRSR2, TIAM2, PAX6, STAT4, PDIA2, PCNX4, LKAAEAR1, TRPM8, CHSY3, ST6GALNAC3, AKAP9, PALM3, CRB1, LAMB1, CLIC6, SLC12A8, MPHOSPH9, ECRG4, REELD1, PRPF39, KCNIP4, NPY5R, SLC17A7, SORT1, INSYN2A, USP45, NSDHL, DNAI4, GDPD2, C11orf97, COL5A2, MLYCD, SLC29A3, IL1RAPL2, DDC, B3GNT9, MINAR1, SLC43A3, ITPR1, DCC, ADAMTS16, ARHGEF5, FCER1A, GRM8, TNPO1, EML3, ANGPT1, PRMT2IP, WSCD2, TBK1, SLC35F3, RCSD1, STK32C, LLGL1, NEU4, ABLIM1, LAMA4, MYBL1, AIF1, SLC17A1, RNF223, CNTN6, LENG9, STK32A, NXPH3, PLIN3, ADSS1, GXYLT2, KCND2, MIER3, ZNF516, KCNH3, CISD3, CPXM1, GNA15, RASAL3, KITLG, WNT8B, RASL10A, CCNJL, PCLO, ANKRD1, GULP1, LRRIQ1, KCND3, SOX10, CNTN4, TENM1, CIB4, FBXO5, EREG, LTB4R2, NXPH4, TNR, GPNMB, ESRRG, UBASH3B, BEGAIN, GPM6A, IL25, R3HDML, PROCR, CLVS1, CHAC1, RASGEF1C, RNF122, SOX3, CASR, CHL1, TRIM37, DRAXIN, OLIG2, LTF, EDNRB, ATOSA, SMC3, PEX11G, RXRA, CA5A, TTC21B, NFATC2, ZNF521, TMEM41A, LRRC25, REDIC1, BARX2, PCSK1N, CNP, LRRC17, EPS8L2, AMPD3, CACNG4, SORBS3, GPR34, VPS26A, NREP, TAL1, SCN2A, WASF2, PIAS1, CHRNA2, CHRNA3, COL6A5, RPH3AL, LETM2, CHDH, EGFL6, FA2H, SCUBE1, SLC25A34, PTEN, KCNAB2, SPOCK1, HOMER1, OTOP1, ADCY7, NBEA, GJC2, SLC16A7, TMEM114, PCDH8, TBXA2R, TMEM132C, ADGRB1, SERTAD4, PLEKHA8, POU3F3, PLEKHG3, SHISA2, RGS10, MAP3K1, TMEM266, SH3RF1, GATA6, PRR7, SH3GL3, TMEM161B, CHST9, SYTL2, RPS6KA3, CLVS2, GAD1, ZNF639, ESPN, RALGPS2, CLEC1A, OVOL1, MLXIPL, GALNT14, EAF2, CHRNB2, FAM171B, TNK1, EMX2, B4GALNT3, IL16, UPP1, CYP21A2, ST7, MGST1, LNP1, NRARP, HLF, RNF19A, ANGPTL2, TBC1D31, SNCG, FAT2, CX3CR1, SIDT1, KCNJ11, WNT11, TESK2, ZIC1, PRDM10, ARL9, PNMA5, EVI2B, SAMSN1, DGKK, NRP2, SLC35G1, MTMR1, SPINK5, MSN, ELF5, RHCG, TSHZ1, GRP, IL17RD, ECE1, CKM, LZTS2, CAMK2A, SH3TC2, CA2, MS4A10, EVL, NDST1, TRPM2, CEMIP, MCTP2, SLC25A48, ROCK2, NOVA1, ELMOD2, PLXNB3, MYO1F, TLR2, NOTCH1, CHST1, MLKL, YES1, IFITM5, ATP1A1, SEMA3E, FYB1, HECTD2, LYSMD3, ZIC4, EPC1, AVPR2, UNC13C, TBX18, RELN, ECM2, SEC16B, EVA1C, DCT, TXNDC16, RHOH, CAB39L, LCN2, FAM76B, GRID2, LITAF, RHPN1, TICAM1, PPFIA2, TBR1, S1PR5, RASL11A, SLC45A3, PKMYT1, PLCB2, COL4A4, ZBTB18, CRY1, POU2F1, AIF1L, KMT5A, SIAH3, LPAR1, OGFRL1, PCARE, RHBDD2, ATP6V1C2, KANK4, POPDC3, CEP57L1, RCVRN, INPP5D, C1QTNF12, GPR160, SLC16A6, CERS2, PHACTR1, TSPAN19, LINGO4, ESF1, C1orf198, CHP2, TKTL1, BSX, C1orf210, CAMKV, TGM2, LOXL4, RGS9, MYH8, PCP4, IL1RAP, PDIK1L, GPR183, PEBP4, LSS, CYBA, GEM, PDE8A, KCNK1, C1QL4, SPECC1, GIPC2, CYP26A1, PLA2G4F, ASB4, ANGPTL5, KRT23, PBX3, MAP4K3, VWC2L, TSPAN4, HGD, PRKG1, GPR179, SLC25A41, HGF, SCARA3, LCN9, RDH12, SVEP1, TSPAN9, USP3, HTR7, NRG3, SEC14L5, CHST13, INSYN2B, ADGRF4, MMS22L, PRMT8, C18orf54, PRSS12, LMOD1, SPHK1, PTCHD1, COL6A6, MPP7, PLCD3, SCAF1, SLC60A1, ADAM28, SLF1, LMO7, SLC16A3, VAV2, POU2AF3, LRP2, DAPK2, ZBTB16, HHLA2, CHRNA4, GIMAP8, SPATC1, SLC22A16, CHST15, PMFBP1, PPP1R1A, NIPAL4, P2RY2, CHRNB3, CCDC66, ALS2, NKX6-1, ZFR2, COL4A2, FAM110C, CPNE8, CGA, SIPA1, IL33, ZBTB44, GLRA3, TAF7L, SLC16A8, CLRN3, CDC42BPG, ISOC2, FAM131C, ZFAND4, JAM3, FMO2, TENT5B, ABCC3, DRC7, TLL1, MPZL3, RASGEF1B, RBFOX1, N4BP2, LRRC32, TLR1, FREM2, SLC6A7, PHYHIP, KIF1C, WDR72, NKAIN3, FAM187A, GPR17, HCN1, KLHL41, COL8A2, SOCS1, CARHSP1, FZD7, KCNB1, ETAA1, CACNG2, PLCL1, KPNA4, AR, MEGF11, PCSK6, CACNB1, PIDD1, PAX5, ROBO3, LRRC71, C10orf105, SHISA9, H2BK1, PIM3, IRF5, GK5, SMIM14, SH2D4B, EML2, VXN, TSC22D4, STX5, ASS1, KCNJ9, LDB3, MARCKSL1, CDC42EP1, SLC1A6, RPS6KA5, KCNG1, KCNC3, BARD1, SBK1, DIPK2B, PRR5L, CD44, CHD9, CDH4, CHODL, TIE1, CAP2, MSX2, CCDC9B, LRRC34, CYTL1, DGKH, GPR88, EDARADD, PTGIS, ATP2A3, CEP126, LMX1A, GABRE, PMP2, CAPN3, SHMT1, MAPK13, CCRL2, ARHGEF4, SAXO6, PEAK3, GPT2, CPXM2, NCAPH, ITGA4, SPINT2, ACSM5, SLC6A3, DLL3, NPFF, SLC49A3, CHADL, DCUN1D5, CPLX2, PIWIL2, MOCOS, PAX3, TMEM158, FGD3, SASH3, COLQ, PARVB, CWF19L2, MAB21L1, CMC1, MYOZ2, PRL, SLC17A6, TP53BP2, TMEFF2, LBX2, HFM1, TBX5, ARHGEF33, GLIPR2, LYPD1, MTSS1, LDLRAP1, NRSN2, SLIT2, PLK3, CRACR2A, SNX33, EFHD1, HIVEP2, GRB10, NALF1, SDC3, MEGF6, VWA1, FBXO48, SYT7, SV2B, LIN9, MGST2, GPR22, RASA1, PLD1, LXN, ATP13A5, LRRC9, GFRA1, CDKN1A, ANGPTL1, GABRB1, REM2, ACP5, FLRT3, DLL1, TLE4, RAD51AP1, CGAS, ITK, FGF5, NDUFAF4, FNDC7, SNTB2, MGAT4D, EXPH5, PKNOX2, SLC5A3, THBS3, RTL1, HELLS, CYB561, TMTC1, FOXO6, RASGRP4, C2orf80, CCDC181, CDC25B, PLIN4, SRD5A2, NPL, USF3, WWC1, RP2, AKNA, CEMIP2, ANO3, JAKMIP3, GATA2, GNAS, BRS3, MAP4K1, POLR3B, LRRN3, SHC3, GRPR, MYL11, TCERG1L, LURAP1L, LMTK1, MSS51, ABI3BP, SIM1, SIRPB2, PRKCE, S100A4, SLC30A8, CEP72, PEX5L, LSP1, ARHGEF16, PLEKHA2, ART4, DUSP4, ADAMTS14, KLHL1, TIMP4, ZNF277, OPRD1, ASZ1, UBAP1L, FOXA1, C16orf89, B3GNT7, USP35, SLC1A4, TMPRSS9, EMILIN3, OLFML2B, ZBTB20, EFNA1, TRMT9B, KCTD7, KRT4, AGT, P2RX6, NCMAP, HSPA1L, CHD7, GLI3, ENTPD2, MAL2, EXOC6, CA8, OSBPL3, OTOF, SLC24A5, GPR37, CRYGS, KCNJ2, TNIP1, HLA-DRA, FUBP1, ADAMTS5, LMTK3, GABRA3, LRRN2, DENND4A, KHDRBS2, NELL1, OSGIN1, PLEKHB1, ARMC12, ANLN, SYNE3, RPS6KA2, PATJ, TRAF3IP3, TARBP1, TMEM52, ID2, ACSS3, KRT5, S100A6, GNGT1, ITGAM, PPIL6, ATP8B1, LIMA1, MTMR12, IKZF1, P4HA3, KLHL34, SLC36A2, PER2, COL5A3, CCDC85C, HENMT1, TENT5C, ETV1, KRT36, FCMR, FZD5, CNGA2, CCNC, AMOTL1, CAMK1D, DLGAP1, SPHKAP, TMPRSS4, NTRK1, DUS4L, KCNK13, MIDEAS, GMNC, SLC1A2, MYH7B, ZSWIM7, ZNF503, FRS3, MCOLN3, HRH1, LIN28B, BICD1, NHSL3, CYP26B1, PTH2, CRTAM, UGT8, ANKRD31, OIP5, NEUROD1, PWWP3B, POLR2F, ADAMTS4, TPRN, ADAMTSL5, CARD11, PDYN, IRF8, WNT7B, SLC4A10, ARHGAP10, MCTP1, RAB17, LGI1, DOCK10, CARD9, PVALB, GPR158, AKAP3, FMO1, PALD1, ANKAR, YPEL1, EFCC1, CERS4, USP1, DIPK2A, BEAN1, NPSR1, PANK1, ING3, VWCE, PRKAR1B, ZC3H6, TRAF1, ATP2B2, FAM131B, QRFP, MFRP, FANCI, MYPN, CD8A, RHBG, GAB3, GAB2, ISLR2, TRDN, FAM149A, VEPH1, ELAPOR1, PTF1A, CIP2A, MEIS2, MFAP3L, ARL4D, SHROOM4, ARHGAP30, TLDC2, MMP13, ETNK2, HSPB8, PROKR2, IL15, SYT17, CYB5R3, KRT13, KCNK5, SULF2, CYP1B1, SIM2, ERI2, KCNG3, SMARCD3, TRPV4, BTBD3, SOX8, OTX2, B3GNT5, SPTBN2, GRB14, SOX11, SLC2A13, COL15A1, NFIL3, RNASE1, MGAT5B, SHD, DCLRE1B, RASSF8, DBX2, PTGFRN, SLC25A35, ART3, USH1G, SLITRK3, KLHL40, FGD2, TYROBP, RFTN1, KRT79, WNT9B, LECT2, GLYATL2, BAIAP2L1, LYL1, SLC9A5, ZFP92, TIGIT, FOXB1, SALL1, SLC44A1, APLP1, AGAP1, SRPK3, DRGX, ZFPM1, PIK3CD, NMNAT2, CAPN11, RNF146, SELENBP1, GLYATL3, LURAP1, ADAM33, SERPINB5, IFFO2, NCF2, MICALL1, FFAR4, BAIAP2L2, CHM, CCKAR, BAIAP3, LDLR, CEBPD, ADAM11, CELSR3, GABRD, RYR3, KMT2E, SCN1B, NPEPL1, DCBLD2, LGI2, NOX4, IFT57, LRRIQ3, FIRRM, RAB33A, CPEB4, REM1, ANKRD55, SH3BP2, LY96, LCA5, GABRA1, KRT78, PLCH2, DUSP9, CA11, CENPN, CELSR1, SPDL1, SLITRK4, NRIP2, CYSLTR1, CFAP95, SMOC1, CA10, MPV17L, PPP1R18, ARHGAP33, NDST3, RASSF10, USP28, EED, AGTR1, FRMPD3, ADAMTSL3, CCDC39, KIF18B, GPR62, TUBB4B, TNS3, CCDC138, DMWD, NCKAP1L, NRSN1, C6orf132, SLC36A1, IGSF1, OTOL1, SLC26A1, GPSM2, JPH1, ARHGAP9, HVCN1, SENP1, EN1, ZDHHC2, EYA4, CTDSPL, RGS6, PAMR1, GPR157, MYADM, DSG3, TRIM67, ABTB2, GTF2A1L, RPH3A, ADAMTS17, ARSJ, SEPTIN9, CCDC125, NDNF, GPR137C, GABRQ, ASB1, HCLS1, THBS2, DPF3, PKD2L2, CRYBG1, MEPE
